Paper: PMC8832144
Gene lists read by software from the paper's tables and supplementary files (Rummagene). Names were converted to human gene symbols, whatever the organism studied; row order is not kept.

Column: fcell-09-793793.nxml--Description
Caption: after adjusting for tumor purity, indicating the magnitude of LTA in tumor immunity regulation (**Table 2**)  Correlation analysis between LTA and immune cell gene markers in TIMERCorB cellMS4A1CD79ACD8+ T cellCD8BIL2RATfhCXCR5ICOSTh1CCR1CCR5Th2CCR8HAVCR1Th17IL23RCCR6TregNT5EIL7RT cell exhaustionCTLA4LAG3M1 MacrophageIRF5PTGS2M2 MacrophageMRC1CD209TAMCD86CD68MonocyteCD33ITGAXNatural killer cellKIR3DL1CD7NeutrophilCD55ITGAMDendritic cellTHBDNRP1
Genes (32): IL7R, CCR1, MRC1, THBD, STIM1, ITGAM, CD68, CD86, IL2RA, ICOS, CD79A, IL23R, MS4A1, CTLA4, CD209, CD8B, PTGS2, CCR6, CD55, NRP1, CD7, LAG3, CD8A, IRF5, HAVCR1, CCR5, CD33, CXCR5, NT5E, ITGAX, CCR8, KIR3DL1
